Gene lists read by software from the paper's tables and supplementary files (Rummagene). Names were converted to human gene symbols, whatever the organism studied; row order is not kept.

Genes (1177): CTSS, ACAP2, UXS1, VPS13A, TBL1XR1, IL6ST, USP16, RBM6, CREB1, MBP, CHD2, LIX1L, PTBP3, TOX4, SDHD, REV1, ANKRD36, ZBTB20, CHD9, PHF20L1, SEMA4D, ZFAND6, LRPPRC, PDCD10, GLOD4, CLIP1, TRPM7, CCDC47, TMX4, AKT3, EP300, ARB2A, DGKE, PNN, SORL1, SEPHS2, PBRM1, MYO1G, EPM2AIP1, LPXN, ABCF1, PDCD6, TMPO, IFNAR1, CDV3, PLCL2, MACF1, UBA6, WAPL, EPC2, IRF7, RAN, DDX46, NOP14, ANXA6, SMARCA2, DPYD, SQSTM1, TMEM156, USP47, CEP290, KMT2C, SHOC2, MXI1, CD69, USP7, NFATC2, THEMIS, PUM1, HMGN3, SLCO3A1, NAA50, PPP1R12A, ZNF706, CBL, SAFB2, MYCBP2, EPB41, ANKRD44, IRF2, RBM7, USP3, RALGAPA1, HLA-DPB1, PARP4, KAT6B, KIF5B, VPS35, GOLGA4, H1-3, DYNC1I2, NIN, CSK, UBE2B, HEXIM1, HSP90B1, PDE7A, HIGD2A, KMT2A, ORMDL2, PRKDC, RNF216, HBA2, LRRFIP1, TCF25, ZNF148, TNIK, FAM107B, TYMP, ZNF33A, JUNB, BIN1, SLK, TRA2B, ATG3, APPL1, SDCBP, GIGYF2, CLTC, NCOA4, PDE3B, ERAP2, PSMB4, CAND1, EIF2S1, XAF1, HUWE1, WNK1, CDK5RAP2, MAGED2, GOLGB1, MAP3K4, CWF19L2, NUCKS1, AHNAK, TRAPPC10, BPTF, GRAP2, TXK, DIDO1, ZFC3H1, FOSB, SUZ12, ADSS2, CYLD, DOCK2, SENP7, IRF3, ATP8B2, WIPF1, LARP1, TM9SF2, ARID1B, LSG1, DOCK10, PJA2, TTC14, G3BP1, PSMA5, COPA, USP8, USP9X, SUPT16H, DKC1, TRIM56, TRIP11, DIP2A, SLC38A1, KLF13, PTPN1, SREK1, ZNF138, VIM, ARFGEF1, LPP, GBP5, THOC3, FGFBP2, BROX, BRD2, STXBP3, P2RY10, NT5DC1, C1orf35, PAFAH1B1, MAP3K1, ZNF721, CHCHD1, PLEC, CEP350, EIF4E3, SNX1, DNAJA2, ZKSCAN1, CLK1, PHACTR2, MFAP1, SPAG9, TRRAP, KPNA4, ZFX, JUN, IFI44, APOBEC3G, MXD4, PASK, CPNE3, MRPL51, CCR6, ZBTB1, ZNF22, SDHA, PPCS, C14orf119, NUP50, LY6E, NOM1, ATP2B1, DNAJB14, SIT1, ARHGEF6, ANKLE2, DDX39B, MORC3, CNOT4, BSDC1, CLDND1, PHF14, OSBPL8, GNPTAB, BRWD1, CHORDC1, HSPA1A, HERC2, TAX1BP1, KLHL28, EMP3, AP3B1, SIRAL2, KRAS, ECI2, CCDC186, PPP4R3B, FRA10AC1, SRSF4, ASF1A, SAMHD1, PTPN7, NEMF, ATRX, TACC1, SRPK1, PPP1R15A, GTF2I, RABEP1, ZC3H7A, GADD45B, SIRPG, DGUOK, DIS3, BRD10, RSRC1, IFRD1, BTG2, ATXN7L3B, ABLIM1, CCNH, PDCD6IP, ZNHIT6, RBX1, OXR1, ETNK1, PRH1, DBNL, HERC4, NUFIP2, SMIM10L1, RBM33, SELL, VPS13C, GGNBP2, IPO7, HSPA9, DDX42, KIAA0586, MID1IP1, GABPB2, NDRG1, CUX1, TMED7, TGOLN2, ANKRD11, XIAP, LTBP3, BAG5, DOCK8, UBXN4, RAB14, MED13, CWC27, PTPRA, ANXA5, IDS, PDCD4, MPRIP, NAAA, SIN3A, MGA, ATG5, MOB4, GNLY, TAOK3, UBE3A, SLAIN2, KNOP1, MRPL34, RASA2, SRRM2, RIOK3, DIAPH1, RSF1, CD28, GRB2, PRR14L, IWS1, STAU1, METAP2, STAT5B, MAN2A1, TRIM69, CANX, NFE2L2, USP34, ELK4, SUSD3, TMEM245, MT2A, PYCR2, SLFN12L, SNRPA1, ENOSF1, GTF3C6, BOD1L1, SETD2, SFT2D2, LTN1, ZNHIT3, ITGB1, SMC5, SYNCRIP, CDK2AP2, UTRN, H1-4, PRPF8, TLN1, DAAM1, MDN1, ZNF217, CAPZA1, SUCLG2, SMARCC2, HSPD1, TES, SF3B1, FLNA, HBS1L, BCL9L, PSMC6, HDLBP, CNPY2, BORCS5, BAZ2A, REST, PDS5B, PIGF, GNA13, RAB8B, BAX, STAT3, SKAP1, DUSP11, CHTOP, ANKRD13A, TNRC6C, PRKX, MRPL14, EIF4B, VPS4B, SMAP2, RALA, MRFAP1L1, TTC3, BNIP3, TAF3, MRPS6, CREBBP, UBR5, PRDX3, DHX15, SNRK, PCM1, TSPAN32, CAMK4, FAM120A, MRPS33, DENR, TSLIG1, VCP, SBNO1, RBL2, ANKRD49, USP48, POLR2B, SERPINB9, CA5B, EEIG1, CD8B, NSRP1, ARPP19, CSGALNACT1, CCSER2, CDK12, NDUFS1, H4C3, PBXIP1, HIPK1, ZBTB35, SPCS3, SNRNP27, NCOA7, TRIM44, NPEPPS, TNFAIP3, CSGALNACT2, PRKAG2, HSPE1, DDX17, PPP4R3A, DMTF1, SRPRA, GPATCH2L, SPEN, ATXN1, PRKACB, DYNLL1, ZNF638, ETS1, SMARCC1, PAK2, GOLGA3, CREBRF, IFT25, UBL3, PIAS1, DHRS7, CDC40, DIAPH2, PRPF6, EFCAB14, ISG15, RAB21, GLS, C21orf91, COMTD1, CREBZF, ACTR2, INO80D, SESN3, PAG1, SERPINB1, CLTA, MPHOSPH8, TCHP, ITGA4, ANKRD12, MAP3K2, ESCO1, DYNC1LI2, CD2, TMCO1, MRPS5, UBTF, EIF3A, GIMAP2, YWHAZ, SDAD1, CASP1, SH3GLB1, TBC1D15, DOCK11, CCDC93, NDUFC1, HNRNPF, MED4, GLIPR1, MKLN1, ROCK1, GIMAP7, MICU2, HLA-DPA1, SLFN5, CDC123, CTCF, PRDX2, SPTBN1, SMC1A, NFYB, STYX, RC3H1, HTATSF1, NDUFB3, BLOC1S6, CD84, PWWP2A, BLTP1, CDK17, IL6R, STT3B, ZC3H13, CCDC66, TMX3, PHIP, RB1CC1, SAFB, TXNDC17, SMCHD1, FNBP1, AQR, DYNLT1, YIPF4, CCAR1, RCSD1, LGALS1, TCERG1, CAB39, GPR174, COA5, MRPS34, NSL1, FBXO11, PPIL4, CARS1, PSMB2, UHMK1, LAMTOR5, TXNIP, INPP4B, C1GALT1, CD55, WDR82, IRF2BP2, S100A11, TUBGCP2, TMEM14C, PCNA, IQGAP1, DNAJC10, EIF4A1, BAZ1B, GTF2F1, ATXN3, PRDM1, H1-2, RNF19A, MX1, PLEK, NCBP3, PSMD12, METTL16, RNF34, CD8A, PTGES3, CUL5, SHPRH, GPRIN3, EPRS1, BBX, TPR, CEP57, MDH1, FAM13B, TRIM38, ARAP2, MTR, WDR26, SGTB, THOC2, C11orf58, ITPR2, GIMAP4, APBB1IP, KDM5A, CD247, CALCOCO2, CRCP, PRRC2B, FKBP5, THUMPD1, SLC25A45, MALT1, PDHB, SPTAN1, EXOC1, WAC, TC2N, CD53, RAD21, DHX9, NASP, CHD8, VTI1B, CCDC88C, ZBTB38, CCDC7, DGKA, HNRNPD, ARL4C, ADH5, CENPC, THRAP3, HIVEP2, IKZF1, DDIT4, ODF2L, AGL, SLC25A3, ASNSD1, NFATC2IP, ANXA1, R3HDM2, CLINT1, PTPN11, MT-ND6, ZNF506, TAOK1, TPP2, CTDSP2, TIMM10, WWP1, TSPAN2, TIMM8B, RPA3, ARIH2, IQSEC1, TCP1, RPRD2, CLN5, CHD3, COX20, PRDM2, LEF1, AAK1, SRP54, RGCC, CHMP2B, PKIA, BCL2, SVIL, ARCN1, XRN1, GNL3, STAG2, USP33, CFLAR, CD27, ADD3, SPTY2D1, FNBP4, MAP4, ZC3H18, RNF213, U2SURP, NKTR, NUDT21, ZRANB2, GOLGA8A, APP, APEX1, FRYL, PYROXD1, HNRNPA0, HNRNPA2B1, SRI, SNX2, TPM4, COMMD2, YTHDC1, RBM26, N4BP2L2, CCDC167, XRN2, GON4L, MGMT, EIF4G1, PCF11, ZNF267, CD63, NOL7, PRF1, CD226, CLCN3, RNF168, G3BP2, FBXO32, RCAN3, FRG1, VCL, USF2, TARDBP, CARD8, ASXL2, TXN2, NARS1, MAT2B, MPHOSPH6, ZNF37A, HELZ, ANKRD36C, DDX50, HP1BP3, CGGBP1, AHSA1, ZBTB11, BIRC3, LUC7L2, PPP1R10, ID2, HADHA, GSPT1, SPG11, TMF1, KLF3, NBPF19, HERC1, ARL6IP5, CEP78, KIDINS220, CAST, MRPS31, LINS1, HLA-DRB1, TCP11L2, ELK3, IFI16, NAP1L4, SMARCA5, SUGT1, WDR43, TMOD3, HECTD1, RALBP1, LMBRD1, GCSAM, LRBA, LBR, HBP1, MAL, NOL8, CNOT6L, PIK3R1, VMP1, RASGRP1, ERLEC1, ITGA6, PRKCB, GALT, MIA3, COPB1, H2AX, KIAA0040, SKIC3, TM9SF3, SCAF11, YPEL3, UBE2G2, HSPA4, LNPEP, EMB, APOBEC3C, CDC5L, RORA, EVI2A, CCNK, S1PR1, NCOR1, CRLF3, KDM3A, RPAP2, HNRNPA3, HAGH, TRMT112, CASP8AP2, PSMA3, FAM204A, MYADM, SLF2, ASB8, GPR183, CCDC59, OFD1, DEK, PSMD2, USP14, ILF3, SDHC, PREX1, TAB2, RGL4, ANKRD36B, XPC, SCAMP2, CDKN1B, ACIN1, BANF1, ZNF91, UFL1, MRPL23, HSPH1, HBB, CLK4, CDC42EP3, IL2RA, NUDT2, CITED2, XPO1, BUB3, EIF3B, ARHGAP5, YWHAE, IFI44L, ATXN2, FDFT1, LCOR, HNRNPR, BCL11B, NRDC, SPOCK2, PRP4K, CDC14A, SRSF1, TRAPPC1, NONO, DAXX, ATP6V0E1, UFM1, EIF3E, SLTM, HERPUD1, ATIC, LGALS3, NSD1, STAG1, TRAF3IP3, FBXO9, ADD1, NUDT5, IARS1, PRDX1, TSLIG2, RANBP2, RRAGA, TMED5, PTPN22, MIER1, JAK1, IPCEF1, BMS1, USP10, CCR7, TOP2B, PHACTR4, PRPF40A, RAB10, LYSMD2, LPGAT1, SMARCE1, TMEM9B, BECN1, RPL7L1, LCP2, API5, ZNF292, PTPRC, XRCC5, RSRC2, PPID, SEC22C, APLP2, SMC3, CEBPZ, GPI, HNRNPH2, KCTD7, MYO5A, SBDS, POLE3, ASCC3, HOOK3, CLEC2D, DDX1, APOL6, LCP1, TRMT13, RBMS1, CCNL2, FKBP3, ARMCX3, CEP135, LPIN1, CXCR4, SSB, ATP1A1, IL32, UBE2H, PNRC2, CD3G, RPS27L, TMED2, FOS, SLBP, ZMYM2, DNMT1, GNB1, TMEM43, H2AZ1, GATA3, ATF7IP, SYNRG, MCM3, SYNE1, CYCS, APC, GAPVD1, HNRNPAB, YY1, KLRG1, SMG1, PHF3, COPB2, GPBP1, SCAPER, ICE2, NCK1, SERINC3, GCC2, CNTRL, DPY30, TMBIM4, DUSP1, DNAJC21, MAN1A2, TPM3, TTC32, OXNAD1, HNRNPU, ARGLU1, IER2, KIF2A, PHAX, WBP11, SLA, CDC73, ZMAT2, BIRC2, ZEB1, MCPH1, ZFR, MYLIP, NUP107, LUC7L, ARPC5, BDP1, RIF1, RNF125, GIMAP6, DNAJB6, VKORC1, ARHGAP25, GBP2, TOP1, ASH1L, TNRC6B, EIF2AK1, USP1, NFKBIA, GTPBP4, SCML4, NUCLEOLIN, ZNF24, CTDSPL2, LPAR6, GIMAP1, TRABD2A, GLG1, TMED9, GIMAP5, ECHS1, ZNF644, GZMH, ST3GAL1, AKAP11, LEO1, AKAP9, SFXN1, MYH9, CNN2, VCPIP1, CSNK1A1, TAF7, IK, GPATCH8, UBR2, SCFD1, CCND2, PGM2L1, MAP4K4, CD46, CELF2, SYNE2, SPOP, HIPK3, EEA1, TOPBP1, TSHZ2, TRIP12, DNAJC8, ZNF770, NOL11, MRI1, IMMT, ECHDC1, FUBP1, GCLM, MAPK1, LPIN2, SPN, EZR, MPHOSPH10, LARS1, YPEL5, XRRA1, SETX, ARID4A, CCT6A, CHD4, OPTN, PRKAR1A, PUM2, NPAT, EZH1, PSIP1, IFITM1, PHF12, IFITM3, AFTPH, ITSN2, COG5, TRAT1, LY9, TLK1, PKN2, EXOSC1, BAZ2B, OXSR1, CBR1, MRFAP1, NCKAP1L, HMGB1, RUVBL1, FXR1, CCDC28A, STK38, ATM, CPSF2, ZNF800, KAT6A, PIBF1, RPAIN, KLRB1, ATP6V1E1, TFAM, KLF12, BIRC6, HERC3, WDR73, MARCHF7, TNRC6A, RNF149, MOB3A, DENND2D, PPP1R2, IKZF3, DICER1, FBXW7, SENP6, PYHIN1, GATAD2B, SELPLG, RPS6KA3, NOLC1, CASP8, CDK13, RECQL, TMEM167A, STIM2, FMN1, SLC4A7, DPP8, NIPBL, RPL17, RBPJ, MEAF6, RAP2B, TIAM1, RBM5, DYNC1H1, CCDC82, ARFGAP3, SOS1, IARS2, MLLT3, STK4, ANXA2, DDX24, TMEM204, ZNF708, CD47, BNIP2, MTPN, REV3L, STIP1, KTN1, AKAP13, MBNL1, H2AC20, LBH, HELB, PUM3, SERINC1, SH3KBP1, SLC25A24, MT-ND5, NFAT5, TAF15, CBX1, LYZ, CCT7, RALY, BRAF, ABCE1, IVNS1ABP, ARHGEF3, CCL4, ANKRD17, MAML2, HECA, TNFAIP8, AP2B1, C15orf40, ATP2B4, DDX21, CBX5, CALM2, S100A9, DNAJC15, AFF1, LUC7L3, IFI6, KRIT1, CCDC90B, PCMT1, SERTAD1, SH2D1A, CDC50A, CHD6, NSG1, PARP1
Column: 41514_2024_185_MOESM5_ESM.xlsx-CD4_Tem-name

Genes (1764): TFAM, TAP1, EEIG1, H1-3, CCR7, CTDSP2, RORA, RAB18, FYRD1, FXR1, ZYG11B, YPEL3, MAP4, CHD4, CCDC88C, TM9SF3, UHMK1, SOS1, RSBN1L, DNAJA2, ZZEF1, CALM2, OPTN, GABARAPL2, NPAT, SLC35E3, DHX38, NDUFAF3, SREK1, TRAPPC6B, BDP1, ODF2L, MCM3, KRIT1, KPNB1, STAU1, CDKN1B, DDX21, PUS7L, SMAD2, TLN1, MYSM1, REEP5, CCDC6, TRIM52, RMDN1, KMT5B, APOBEC3G, SBDS, ALOX5AP, VDAC2, IL7R, WBP11, CDC73, RHEB, DNAJC10, NDUFC1, NUB1, ZC3H13, MPRIP, MLH3, ZMAT2, METTL16, POM121, TPP1, SNX6, ZBTB35, SPATA13, CIAO1, EFCAB14, SLC4A1AP, CREBRF, C15orf40, BLOC1S2, ABLIM1, BRWD1, ZDHHC17, SLC4A7, SNRNP27, GFM1, AATF, DIP2B, SBNO1, PABPN1, TNRC6B, PSMD1, TMEM18, SMAP2, STAG2, SERPINB1, THRA, GTPBP4, SPTAN1, SLC35A3, NIT2, SMAP1, SNRNP48, TMEM204, RBM12B, CBX5, GLYR1, DDB1, USP25, TRIP11, KDM7A, CALCOCO1, RBM6, PPP2R2A, BACH2, CA5B, CD7, ZBTB4, HBS1L, ZBTB38, HELB, GPATCH8, CHD3, ACAP2, ZNF146, MYL12B, CITED2, KLHL24, CNPY2, DDX24, CHCHD7, SYNJ2BP, TRAPPC4, PNN, PPID, RUFY2, ZFR, FBXO7, SP140, BNIP3, RPS6KA5, BAZ1A, TMEM259, DUS1L, EIF3A, AP3M2, APOL6, AGL, GIMAP1, SRPRA, CD96, GTF2I, CDC123, QKI, VIM, HAPSTR1, CANX, MRPL9, SH3GLB1, SPG11, ARHGAP5, POU2F1, CLCN3, PPP1R12A, TAOK3, PTPN11, LPAR6, RPAP3, PPP4R2, PRMT2, MAML2, NRDC, RIOK3, SPINT2, MAPRE2, S100A4, CUL2, OSBPL8, SRSF10, PRKCQ, POGZ, RPS6KB1, GCC2, MTF2, OXSR1, STX17, CFAP97, XRRA1, MTPN, SUGP2, TRAT1, ATMIN, SNRNP200, SAP30BP, GRIPAP1, ZNF609, GSTK1, NUP214, ATP6V1E1, NPEPPS, M6PR, FAM204A, DCAF16, RBBP6, CDKN2D, NCK2, RAPGEF6, RIGI, TRIP12, IRF3, TMEM170A, OPA1, C1GALT1, RBM41, RALGAPA1, DYRK2, PIM2, SEC63, UBE2V1, RANBP6, NR2C1, MYCBP2, NELL2, PRKAG2, RABEP1, ZFP36L2, STK26, POM121C, ZEB1, KMT2B, ZNF480, EHMT1, ANKRD13D, PRP4K, NBPF19, MECP2, NT5DC1, EIF2AK1, SLC25A3, PHF12, BRAF, PHAX, SUPT6H, ZNF280D, MAP1LC3B, CSNK2A1, CLTC, ZNF106, RNF19A, CTDSPL2, CEP135, H2AC20, ELK4, CARD8, ACADM, HSPE1, RCOR3, ZNF506, PIK3C2A, PCF11, ITGB7, USP34, NAAA, IKZF3, COL18A1, RBM17, LUC7L, SSR3, MRPS16, ENOSF1, FNBP1, PPIP5K2, SFXN1, CELF1, COA6, ZMYM4, ASXL2, EMP3, SYNE2, SP4, RB1CC1, SAMD9, SEC11C, DDX17, ZNF264, RAB3IP, TMEM245, LYSMD2, NCKAP1L, PHF14, LCLAT1, SH3KBP1, SERBP1, SLC16A7, COQ7, DNAJC1, HECTD1, WDR73, MSL1, AKAP13, GATA3, PRPF6, ETNK1, FAM120AOS, CCSER2, MTRFR, RERE, CDV3, CCT5, CTSB, GSTO1, EIF1, NUP88, ITPR2, MBTPS1, NDUFV3, CYFIP2, ELK3, HECA, CNOT4, WAC, MAPKAP1, R3HDM1, REXO4, CIRSR, PPP6R3, FDFT1, ZC3H14, SMG6, CUL3, TMF1, AKAP11, KDM2A, CYTH1, ABI2, MRPL20, LPP, BTG2, RBM10, SDAD1, FKBP11, STAT5B, UBR5, PYCARD, DNAJC9, CLSTN1, ZNF91, CHIC2, DYNLT3, BTN3A3, COX17, SUCLG2, ITGA6, EPC1, CDC14A, PTBP3, SORL1, PTCD3, ZBTB7A, TRANK1, PRPF8, HSPA4, COPA, EWSR1, ZNF770, DNMT1, BAZ2A, ARID5B, MBD5, TIMM10, VPS36, TOP1, MAL, DLG1, TMEM50B, APLP2, PRPF18, LBR, RNF5, SIRPG, BTN3A1, WDR26, HERC1, PPP4R3B, NGLY1, ANKRD12, SACM1L, DGKE, AFTPH, DDX1, MCPH1, MIS18BP1, DHX36, ACIN1, LEPROT, ZMAT1, TPM4, NUCKS1, PPP1R10, SETD2, ZC3H15, IK, ASH1L, ESYT2, ZNF622, JAML, TMED9, MPHOSPH8, MALT1, PYROXD1, SEMA4D, NCOR1, RNF169, CAB39, FUBP1, PURA, SRSF11, ELMO1, GPR183, TCF7, SMU1, GLS, CD74, BCCIP, WAPL, USP8, PPP1R7, RALA, CCDC186, USP10, SHPRH, DDHD1, DTNBP1, PUM2, LBH, ATAD2B, EP300, U2AF2, CDC40, MARK3, SLFN5, SKAP1, ECI2, YME1L1, TIAL1, APEX1, AP3B1, ZNF37A, GOLGA4, IRAK4, SRPK1, ARRDC3, PREPL, MAP3K4, CNST, USP53, MICU2, PYCR2, PPM1G, FAM13B, RSF1, RANBP2, AQR, AFG3L2, FBXO9, AGTPBP1, PRPF3, MORC3, DGKA, CD2, TYW3, CCNY, ZNF326, PPIL2, YTHDC2, ATF7IP, MTR, NRIP1, C1orf52, FBXO22, NEMF, KLHL9, DDX46, TGOLN2, SMARCC2, PDE7A, SF3B3, JMJD1C, OFD1, SLF2, PGRMC2, NUCLEOLIN, PKN2, TDRD3, CD28, FOXJ3, CHORDC1, GIMAP5, GLIPR1, AHCTF1, CALM1, DDX27, ABCF1, ZNF33A, COPB1, TES, SPCS3, LMO7, NDUFS1, WDR70, TAF15, CCDC66, CD81, IER2, BAZ1B, ACTR6, KIF2A, BOD1L1, MBD4, ATP9B, TIMMDC1, ARL4C, HLA-DRB1, MACF1, RBM5, HERPUD1, TRAF3IP3, API5, PARP14, TTC14, TUBGCP2, BCLAF1, CCDC91, PIK3C3, HTATSF1, SCAI, STIM1, PIBF1, CSGALNACT2, MRPL14, MIA3, AGFG1, PNISR, SMAD4, IL6ST, TMEM14C, TBL1XR1, C1orf56, TPP2, LAPTM4A, GNLY, SEC22C, ERGIC3, WAS, UVRAG, XRN1, SMC1A, LARS1, GTF2B, CELF2, SUPT20H, PARP4, NDUFS4, MRPL3, LYST, BAG5, IQGAP1, NAA15, SYNE1, TGS1, ZC3H8, ZFP90, CASP8, ANKRD17, EIF4A3, LSM6, BRD9, IL17RA, CAPN2, EIF2S1, RCSD1, SMARCA2, HSPD1, LGALS8, H1-2, GPATCH2L, N4BP2, CNTRL, SMNDC1, PTPRC, IFI16, SSB, BROX, NOL8, TMCO1, LRCH3, GPR155, PDIA3, ARIH1, EMC7, KLHL28, BRD10, ROCK1, TRABD2A, TXLNG, KIDINS220, ARGLU1, UBE4A, EPRS1, TTC3, STK4, ZNF107, TNFRSF1B, P2RY10, MLLT3, ATRX, NUDT3, CCND2, NPIPB5, ZFX, CCPG1, KIF5B, CEP57, APP, SUMO3, C6orf89, CREBBP, DARS1, BIRC3, ZBTB11, RBPJ, TM9SF2, SPOCK2, XRN2, FNBP4, WDR33, PHF3, TMA16, RASGRP1, TMEM106B, HCLS1, FRG1, SKIC3, UBAP2, RICTOR, GIMAP2, CNOT6L, GOLGB1, GPALPP1, DCAF7, DOCK11, DIP2A, ZMYND8, RFC1, RINL, IBTK, CTBS, SRRM2, SOD1, RRP1B, TCF25, TAX1BP1, GSPT1, HSP90AB1, USE1, KRR1, CAPN7, YWHAB, FRA10AC1, PBXIP1, ITGB1, ATXN2L, TTC32, SPEN, USP48, NUDT5, CHD6, ZNF302, PIAS1, TRIM56, LPXN, RBM43, RPAP2, RNASEH2C, GSK3B, PSMA5, ZMYM2, NDUFA8, SENP6, TULP4, MED4, ANP32A, RAF1, TTN, CGGBP1, NFX1, PAXBP1, UBR2, UTRN, ERCC6L2, DGKD, SERINC3, BNIP2, THAP5, TRMT112, PTPN1, FGFBP2, YLPM1, KDM4C, TACC3, KLF3, STYX, FAM50A, TCERG1, RASA2, ZNF33B, FOXN2, KLHDC2, TRIM73, MYO1G, UFSP2, TRAPPC10, SUPT16H, RPL17, NLRC5, ICE1, DNTTIP2, DDX50, VCP, VPS13A, MNAT1, ITGA4, PRRC2B, EIF4B, ZNF431, MRPL42, TIMM17B, UBL3, HSP90B1, CAST, ARPP19, ITCH, RSRC1, NBPF14, ACTR2, FAM107B, TIAM1, MGAT1, MOB1A, PPP1R15B, SFT2D2, TANK, OGT, UBA6, PTPRA, RNF157, SHOC2, EVL, G3BP1, MSH6, SSR1, GMPS, TMBIM6, RAN, FBXO32, H4C3, CAPNS1, OXR1, ADD3, SCAPER, XPC, SMCHD1, MAN1A2, PEX1, CCNL2, SLC38A1, NFKBIA, KLF2, CD63, GAPVD1, DHX15, SLC39A10, HAGH, ATP2B1, SFPQ, ARID4B, SLAIN2, MICU1, BBX, MYC, SECISBP2L, PDE3B, REV1, ID2, CEP95, MRPS5, DIS3, ZNF276, RBM26, ARL6IP5, STK10, PABIR1, PPP2R5E, BIRC2, PPIE, GSTM3, TMEM161B, SAMHD1, BCL2, ZNF148, PFN1, DPH5, STX7, DYNC1H1, SLC7A6, MRI1, TSGA10, ERLEC1, MRPS6, NOM1, EPB41, BRD7, MPHOSPH9, PAK2, CFAP36, APBB1IP, LIMS1, SH3YL1, TAF3, HEXIM1, LCP2, PHF20, TAOK1, PTGR3, RALBP1, ZC3H7A, INPP4B, ARHGAP25, SRP54, PHF11, DYNC1I2, N4BP1, RNF13, ARHGEF6, PARP8, RNGTT, PIAS2, ENO1, PCM1, MRFAP1L1, CWC22, WDR82, THEM4, HBB, TRMT11, ATF6, HSPA9, PHF6, GOLGA2, PTPN22, IGF1R, EZH1, IL32, SNW1, CAPRIN1, H1-10, TMOD3, SVIL, ARHGAP15, SLC7A6OS, PRH1, CCNT2, THOC2, MRPL23, CD55, IKBKB, PNRC2, NFATC2, USP1, C12orf76, ACBD6, NR3C1, NSD1, IQGAP2, SAMD3, RBM22, ZNF493, MARCHF7, MGA, RNF20, YPEL2, SLC25A45, LMAN1, YIPF4, R3HDM2, AKAP8L, SLC12A6, CCT2, XRCC5, IDS, GBP1, LAMP2, CLINT1, ADD1, ZBTB44, MID1IP1, GZMH, FMR1, STMN3, PTPRE, ZNF638, SLFN12L, MPHOSPH10, RNPC3, CHD7, DYNC1LI1, ATP8B2, TNRC6A, ADNP, ATF2, EP400, SIN3A, SKI, TNIK, TBC1D4, AK3, EZR, ASNSD1, TMEM9B, CRLF3, SIRAL2, OXNAD1, MRPL51, LNPEP, ADH5, ISCA2, PAFAH1B1, VCPIP1, FGFR1OP2, CTR9, FAM117B, RAB14, TMEM71, RBL2, SERPINB9, APRT, UBA2, KLF7, SMARCA5, NT5C3B, MAT2B, ANP32E, GPRIN3, ERAP1, PLEKHA1, HSP90AA1, ARL14EP, SAMD9L, ZC3H6, ZNF141, ZNF292, KMT2A, SMARCAD1, PAG1, PDCD4, TRIM33, KPNA4, ZNF26, ZFAND6, ZFP14, PPIL4, U2SURP, CSGALNACT1, TOX4, DDX39B, CEP290, CDR2, NIN, PPP2R5C, MALSU1, CDK11A, CHMP2B, YY1, CASP8AP2, ZNF143, STAG1, MAP3K1, INTS8, CTSW, NIPBL, CLIP1, ANKRD44, TNFSF8, NOP14, SELPLG, UBE2K, RNF220, NUDT21, ZNF652, SNX1, SLTM, RPA3, AP2B1, HSPH1, CDK11B, PRR14L, NKAP, FNDC3A, COTL1, TPR, TNFAIP8, KRAS, CD4, GCSAM, NCBP3, PRDM2, BLTP1, SRRM1, ZNF708, KDM5A, CEBPZ, ZNHIT3, MDFIC, ANKRD36B, ZC3H18, PPP2R2D, STIP1, COMMD3, PJA2, PRF1, ZNF397, HLA-F, PTGES3, HIVEP2, TGFBR2, NNT, REL, ASF1A, SLC2A3, NASP, TMPO, MDN1, TXK, AAK1, MGMT, PKIA, MT-ATP6, APPL1, EIF4E3, DICER1, TNRC6C, USP33, TXNIP, WNK1, CAMK4, CCDC47, FAM111A, ZNF451, OTULIN, FBXO25, GIGYF2, DDX23, TRIM4, CDK12, MAN2A1, JUN, CCDC93, SP3, SAFB2, MAP4K4, PACS1, TOMM7, STT3B, RIF1, SLC5A3, USP3, CREB1, TCP1, AKT3, UPF2, AKAP9, SLK, FRYL, PHACTR4, ZFC3H1, LUC7L3, VEZF1, VPS13C, SLMAP, ILF3, UPF3A, KPNA6, CLIC1, ARAP2, LGALS3BP, GATAD2A, CRCP, CREBL2, ARID1A, AGO2, NKG7, MAP3K2, MRPS25, METTL4, HNRNPA0, CERS6, KMT2C, RAB3GAP2, DEK, GABPB2, IL10RA, TMED5, LARP1, STMN1, MOB4, TRNT1, CCNT1, USP47, KRCC1, RABGAP1L, STAT6, CCDC82, ATM, KIN, PLP2, NKTR, CRNKL1, FAM78A, ARFGEF1, TRMT13, ECH1, DYNLL2, BTN3A2, MRPL55, IFNAR1, BCL9L, TRIM14, ZNF207, CSNK1G3, YWHAZ, PCGF5, SLA, DYNC1LI2, ARMCX3, CEPT1, FBXL3, SPAG9, SUGT1, LIX1L, MED13L, TSPAN32, SCAF8, MRPS34, SENP7, MEF2A, FBXW7, MBD2, MTFP1, PFDN6, CARD16, ENTPD4, CD320, EDEM3, N4BP2L2, STK38, PRKDC, HERC2, RAB3GAP1, JADE2, DENND4A, STXBP3, EVI2B, LYZ, ZDHHC20, TMED4, ATG12, COA4, UBXN7, XPA, USF3, JAK1, USP7, MSI2, MARCKSL1, EXOSC8, RYK, LSM12, VPS13D, CUL1, PUM1, ARID2, LMBRD1, RAP2B, ZFTRAF1, PDCL3, TERF1, SUPT5H, SECISBP2, DDX42, CD46, ZNHIT6, KNOP1, ZNF217, TAF1D, SCAF11, CPSF2, MFSD8, TOMM20, FGD3, PLAC8, CENPC, DCP2, PUM3, NBN, URI1, PDCD7, ITSN2, ZNF675, GBP4, PSMB9, SCFD1, DOCK2, WWP1, THRAP3, ARB2A, ERO1B, NUMB, CAMK2D, SP140L, CBX7, PITPNB, KPNA5, UBR1, C21orf91, DYRK1A, PRKCA, TARS3, IRF2, RUNX1, MBNL1, HLA-DPA1, CHD2, TAB2, RNF44, ZNF43, ERC1, CD69, SDHB, TESPA1, ADSS2, BLOC1S6, PSMD2, ANKRD26, FYN, SH3BP5, VAMP5, ANXA1, NARS1, HNRNPA3, SCML4, SESN3, LPIN2, CYLD, CCT4, NONO, NUFIP2, APC, BPTF, ZNF24, STAT4, DNAJC8, TFDP2, NFAT5, PRKAR2A, PSMD12, PFDN2, RNF125, TMX3, USP14, CFLAR, SERINC1, G2E3, ELF1, LCOR, PRRC2C, IGF2R, MSL3, TMX4, FHIT, UPF3B, GGNBP2, SFSWAP, NBR1, RPRD2, EEF2, PRPF40A, GOLM2, ZRANB2, HP1BP3, RBM28, AFF4, HNRNPD, TRIM38, GRB2, IFT38, CHD8, SMG1, GIMAP4, UFL1, DNAJB14, CDK13, ATXN7L3B, RRAGA, SDF2, ANKRD36C, SIKE1, DNM1L, GADD45B, RC3H2, SDHD, STIM2, TCHP, HOXB2, PPP4R3A, INPP4A, WDR48, LY9, TSG101, TBC1D15, COPB2, ZBED5, IWS1, PDS5B, POLK, RNF216, GOLGA8A, UHRF2, GRAP2, MT-ND6, LRRC58, DOCK10, DPYD, S100A10, IFITM2, GNAS, CNN2, VPS4B, ALG13, SRI, HERC4, C15orf61, CCNK, AGO3, CD247, CBLB, H1-4, HLA-DPB1, SYNRG, IREB2, CDK2AP2, UBTF, PLIN2, BTBD7, UBR4, CEP68, CCDC141, USP9X, HMGB1, EML4, CCT6A, CTSS, SUDS3, ANKIB1, CHCHD5, DMTF1, RBM33, CCDC7, ANKRD49, KIAA0586, GBP2, SRSF4, C8orf33, ARID1B, ESCO1, THOC3, RPL7L1, TLK1, KIAA0040, FBXO11, IMMT, NSRP1, TRIM22, CWF19L2, PBRM1, GPR174, UBE2Q1, UFM1, KLF13, DNAJC19, RPS27L, TARDBP, XPO6, VPS35, FAM76B, ERICH1, ORMDL2, TRPM7, EIF4A1, ZNF830, POLR1D, FLNA, HIPK2, ZNF138, MTERF4, EVI2A, ECHDC1, DPP4, S1PR1, ZNF75A, ANKLE2, SEL1L, LAMTOR5, PSMB4, SNX5, SNRK, ERAP2, KATNBL1, USP16, EEF1E1, PIK3R1, PBX2, ZKSCAN1, ZC3HAV1, NFKB1, SNRPD3, SAFB, ERGIC2, SRFBP1, SDHC, SETX, AHNAK, PWWP2A, MXI1, ARIH2, SPTBN1, DKC1, SMARCC1, CD59, EEF1G, REV3L, WDR43, LINS1, OGFR, OXCT1, ANKRD36, MBP, RCAN3, FIP1L1, FCF1, LRBA, EXOC5, AQP3, ATOSA, RBBP4, PPIG, ANAPC5, CD84, LTN1, FBXL5, PRDX1, RGCC, ATG5, RAB2A, USF2, SQSTM1, NAA16, KTN1, DOCK8, BANF1, SRSF5, AIDA, CALCOCO2, KAT6B, EMB, CD48, RBM48, RNF115, HNRNPR, CHD1, GNPTAB, DNAJB6, BMS1, MYH9, CCDC90B, TC2N, GNAQ, HNRNPU, PIGP, CPSF6, MSH3, PSENEN, DHRS7, ZNG1A, SEC31A, JUNB, KDM3A, PLCL2, CHD9, MBNL2, UBQLN1, MSN, HUWE1, ZMYND11, GOSR1, GYPC, YTHDC1, GPBP1, PHB2, CSNK1A1, CUL5, NDUFV2, VEZT, PARP1, FBLN5, TAF10, SF3A1, TBCE, SUCO, POLR2B, PDS5A, PRKACB, EEA1, CEP85L, TLK2, HOOK3, GON4L, KAT6A, ATP6V0E1, NSMCE4A, ETS1, C14orf119, TCEAL4, TOP2B, TMEM87A, UXS1, PRKCB, ANKRD11, NAP1L1, RECQL, PRKAR1A, GRAMD1A, SART3, FKBP2, VTI1B, IFRD1, EMD, MED13, EPM2AIP1, CDC5L, PDCD6, TAF1, HLTF, INO80D, SMARCE1, RAB8B, LYRM2, ST6GAL1, FAM217B, BTAF1, NAP1L4, RAD17, TXN, VMP1, ASCC3, SATB1, DPP8, XIAP, MX2, METAP2, RBMS1, SUZ12, THOC1, SMC5, STAT3, LEMD3, NFATC2IP, SMIM20, SYNCRIP, CHM, KDELR2, STX16, RNF34, NSUN6, XPO1, UNC50, GIMAP7, MYLIP, SRSF1, MIER1, PPA2, PNRC1, SF3B1, NAIP, SGTB, CLN5, REST, ZNF644, TSLIG2, KRABD5, FOSB, CBX1, MLLT10, TNPO1, TRRAP, GART, ZBTB20, PHF20L1, TSHZ2, METTL2B, FKBP5, DNAJC3, PAPOLA, CBL, UBAP2L, CD226, MON2, IARS2, HCFC1, CEP350, CDK5RAP2, EIF5, STAT1, ZCRB1, STX12, TNKS2, PARN, UQCRFS1, ING5, SUPT3H, RC3H1, HADHB, ARID4A, RABGAP1, IFITM1, ATXN3, HELZ, UBE3A, ZNF800, PPP1R15A, DMXL1, MANF, NCOA3, ORMDL1, SPN, PHF10, RPS6KA3, ZNF274, VTI1A, IL6R, CTCF, CLK4, GOLGA3, ACAT2, CASP1, ARCN1, SP100, TMBIM4, PDE4DIP, RAB10, CAND1, RNF168, PYHIN1, PHC3, TCEA1, DNAJC21, CD53, FOXO1, CD2AP, NT5C, DHX29, HIPK3, GNA13, MCFD2, FOS, CCNDBP1, CCNH, CCAR1, ATXN2, ARHGEF2, IVNS1ABP, ICE2, UBXN4, KIAA1143, RBM25, DUSP1, NCOA7, DIDO1, PRIM1, ACTB, DIMT1, PSIP1, PCID2, VPS26A, PDCD6IP, ZNF721, KLF12, CPNE3, POU2F2, PPCS, ABCE1, ASXL1, TNFRSF1A, IPCEF1, EPC2, LCP1, RAD21, TAF7, SIT1, CYP20A1, TRIM44, KMT2E, IPO7, ARHGEF3, ATF7IP2, CLDND1, ITPKB, PHIP, MKLN1, ADPRM, SMC3, LZIC, ADAM10, DIAPH1, UGP2, NUMA1, FAM133B, RPL34, GZMA, HNRNPAB, THEMIS, RBX1, HIPK1, CREBZF, NFYB, TOR1AIP1, GNL3, ZNF92, PIGBOS1, BCL11B, TCP11L2, TMEM41B, SDCBP, ZBTB1, SLBP, COX20, S100A11, BIRC6, GBP5, SRGN, PRDX3, NFE2L2, LYRM7, EMG1, SETD5, RNF213, ATP11B, DHX9, ESF1, FAM13A, PPP6R2
Column: 41514_2024_185_MOESM5_ESM.xlsx-CD4_Tn-name

Paper: PMC11606963 (part 6 of 27)
